Paper: PMC12081264
Gene lists read by software from the paper's tables and supplementary files (Rummagene). Names were converted to human gene symbols, whatever the organism studied; row order is not kept.

Column: fimmu-16-1591283.nxml-Table_2-Antigen_expression_MFI; fimmu-16-1591283.nxml-Table_3-Antigen_expression_MFI; fimmu-16-1591283.nxml-Table_4-Antigen_expression_MFI
Genes (11): CXCR4, CD163, ITGB2, CD55, CD177, CEACAM8, ADGRE3, CD59, SELL, FCGR1A, CD63
